Paper: PMC11628728
Source: Rummagene, which extracts columns of genes from supplementary tables. Genes are given as human symbols even where the study used another organism, and not in the table's order.

Column: CPR-57-e13718-s001.docx-1-Antibody
Genes (19): OPA1, SYCP1, YBX2, SYCP3, HORMAD1, EIF2S1, RAD51, KIT, ATF4, MAP1LC3B, EIF2S2, DMC1, DDIT3, RPA2, DDX4, EIF2B5, FOXL2, GOLGA2, BAX
